Gene lists read by software from the paper's tables and supplementary files (Rummagene). Names were converted to human gene symbols, whatever the organism studied; row order is not kept.

Genes (269): ABCC8, ABHD10, ACAD9, ACVR1B, ACVR2A, ADD1, ADGRB3, AFAP1, AGAP1, AKTIP, AMPH, ANK2, ANKRD44, ANKRD6, ANKS1A, AP2A1, APBB2, APLP1, ARHGAP18, ARHGAP4, ARID2, ARID4A, ARIH2, ASAP1, ASAP2, ASTN1, ATF2, ATG4B, ATP2B3, ATP9B, BAZ1A, BBS7, BICC1, BMAL2, BMPR2, BRD3, CARM1, CC2D1B, CCDC40, CCN2, CDC42BPA, CDC42BPB, CDH4, CEP170, CEP290, CEP97, CHRDL1, CIRSR, CKAP5, CLASP1, CLSTN3, CLTB, CMKLR2, CNTN1, CNTNAP1, COL28A1, CPE, CRMP1, CTDP1, CUL4B, CYB5R4, CYRIA, DCLK2, DCTN2, DCTN4, DIDO1, DLC1, DNAJC5, DNAJC6, DOCK3, DPP10, DPYSL2, DPYSL4, DSCAM, DYNC1H1, DYNC1I2, EBF1, EDNRA, EHBP1, ELAVL2, ELMOD1, ENTREP1, EP400, EPC1, FABP7, FAM110B, FAM117B, FAM135A, FAM163B, FAM167A, FARS2, FGD4, FGF14, FLNB, FRMD5, FRMPD1, FSD1L, GABRA3, GAD2, GEMIN5, GOLT1B, GPATCH8, GPM6B, GPR22, GRIA1, GRIP1, GTPBP2, GUCY1A1, GYG1, HERC4, HEXIM1, HMGB1, HOOK1, HSDL1, HSPD1, IARS1, IMMT, INPP5F, IPO8, ITSN1, JAKMIP3, JARID2, KCNIP4, KDM6B, KHDRBS3, KIDINS220, KIF16B, KIF21B, KIF2A, KIF5A, LIMCH1, LMO3, LNPEP, LRRC4C, LRRC71, LRRC8D, LRTM2, MAP2, MAP3K7, MAPK8IP3, MARCHF1, MAST2, MCF2L2, MED24, MEGF9, MEIS2, MORN4, MPDZ, MPHOSPH9, MPPED1, MTUS1, MTUS2, MYCBP2, MYT1, MYT1L, NCKAP1, NDST3, NETO2, NEUROD6, NICOL1, NKAIN2, NMNAT2, NOL4, NOVA1, NRAS, NSG1, NSG2, PACSIN2, PALMD, PCBP4, PDE4B, PHIP, PHTF2, PLCB4, PLPPR4, PNP, PPFIA2, PPTC7, PRKAR2B, PRKCI, PROM1, PSAP, PSEN1, PSMD14, PTER, PTK2, PTPRD, PTPRF, QKI, R3HDM1, RAB21, RASGRF2, RELN, RFWD3, RHOBTB3, RIPOR1, RNF152, RTN1, RUFY3, RYBP, RYR2, SALL3, SBF2, SCAPER, SELENOF, SEMA6A, SFXN2, SGCE, SHANK2, SIPA1L2, SLC16A1, SLC25A46, SLC35B4, SLC6A15, SLF1, SLIT2, SMARCA5, SMARCD2, SNX14, SRC, SREBF2, SRF, SRP68, SST, ST3GAL5, ST8SIA2, STK17A, STMN3, STRIP2, SULT4A1, SUPT7L, SYDE2, SYN3, SYT1, SYT4, SYT5, TAF4, TBC1D5, TCF7L2, THSD7A, TIAM1, TLK1, TMEM132A, TMEM9, TMPO, TPR, TRA2A, TRIO, TRIP11, TRIP12, TRMT1L, TRPC3, TUBA1A, TUBGCP3, TXNDC5, TYMS, UBXN2B, UGGT1, UHRF2, USF3, VSX1, WDR37, WNK1, YTHDC2, ZBTB18, ZFHX4, ZFPM2, ZFYVE1, ZNF326
Column: pone.0263804.s001.xlsx-S1_Table-Unnamed_9
Caption: genes that were over-expressed at 26°C and 136 genes that were over-expressed at 32°C (**S1 Table**)  Differentially expressed genes found in this study.(XLSX)  Click here for additional data file

Genes (132): ACTA1, ACTC1, ACTG2, ADAMTS2, ALDH5A1, ALDOA, ALYREF, AMPD1, ANXA2, APOBEC2, ARL6IP4, ATP2A1, BFSP2, BIN1, BRPF1, CACNA1S, CAMK2B, CAMK2G, CARMIL1, CASK, CAV3, CAVIN1, CBX3, CDC25C, CDNF, CEP44, CLASP2, COL1A1, COL1A2, COL3A1, COL4A1, COL6A2, COL6A3, CTSK, CYP26A1, DPT, DUSP26, FABP4, FBF1, FBP2, FKBP11, FNDC1, GFOD1, GJA4, GPD2, GSTM4, HABP4, HHATL, HSPA2, HSPH1, IGSF22, KIAA1217, KLHL41, LAD1, LAMB2, LAMB3, LMF1, LMOD3, MACROD1, MAPK12, MFSD2B, MMS19, MTIF2, MYBPC1, MYBPC2, MYL1, MYL10, MYL11, MYO3B, MYOM1, MYOZ2, NEB, NEXN, NPNT, ODF2L, OIT3, OTOR, PACSIN3, PAPLN, PDLIM7, PGM5, PKP3, PLPP1, POLK, PPP1R27, PPP1R3A, PTPRG, PVALEF, RANBP17, RASAL3, RBCK1, RBKS, RFC5, RPS13, RPS24, RUNDC3A, RYR1, S100A10, SCG2, SEMA3D, SEMA5A, SERPINB11, SERPINF1, SFN, SGCG, SIK3, SLC25A19, SLC25A4, SLC44A1, SMPX, SPTB, STBD1, STEAP3, STK25, STXBP3, SYNPO2L, SYPL2, TKT, TLN1, TMEM128, TMEM233, TNNI2, TNNT3, TPRN, TRIM7, TRIM72, TXLNB, USP28, VWF, WRN, YIPF5, YTHDF1
Column: pone.0263804.s001.xlsx-S1_Table-Unnamed_21
Caption: genes that were over-expressed at 26°C and 136 genes that were over-expressed at 32°C (**S1 Table**)  Differentially expressed genes found in this study.(XLSX)  Click here for additional data file

Paper: PMC9262179
